Paper: PMC3256261
Gene lists read by software from the paper's tables and supplementary files (Rummagene). Names were converted to human gene symbols, whatever the organism studied; row order is not kept.

Column: 11682_2011_Article_9136.nxml--Gene_symbol
Caption: A gene-based association analysis of amyloid-pathway associated candidate genes was performed in 10**3**  Summary output of the gene-based association analysis of amyloid-pathway associated candidate genes obtained from PLINKABCG1APBB1APBB2APPBACE1BACE2BCHECHRNA7COL25A1DHCR24IDENCSTNPSEN1PSEN2SOAT1
Genes (14): NCSTN, APBB1, SOAT1, BACE1, BCHE, ABCG1, CHRNA7, DHCR24, APBB2, COL25A1, IDE, PSEN1, PSEN2, BACE2

Column: 11682_2011_Article_9136.nxml--Gene
Genes (15): NCSTN, PSEN1, BCHE, IDE, BACE1, COL25A1, PSEN2, BACE2, CHRNA7, APBB1, DHCR24, APP, SOAT1, APBB2, ABCG1
